Paper: PMC7140476
Source: Rummagene, which extracts columns of genes from supplementary tables. Genes are given as human symbols even where the study used another organism, and not in the table's order.

Column: cells-09-00638.nxml--Gene_Name
Caption: gene expression in response to 250 nM THZ1 in MDA-MB-468 cells are shown in **Table 2**  Genes that are altered greater than 2-fold in MDA-MB-468, BT549, T47D and ZR751 cells were ranked by the fold change in MDA-MB-468 and the top 20 genes are listedCYR61DKK1MYCCITED2FBXO5CDKN1BPIM3MARS2NEDD9E2F8PLK2FADDELF3MOCS3BAMBIZNF217PHLDA1TRIB1WEE1ZNF627
Genes (20): BAMBI WEE1 E2F8 PLK2 MYC NEDD9 ZNF217 CITED2 ELF3 FBXO5 CDKN1B ZNF627 MOCS3 MARS2 DKK1 CCN1 PIM3 PHLDA1 TRIB1 FADD
